Paper: PMC9612946 (part 6 of 11)
Gene lists read by software from the paper's tables and supplementary files (Rummagene). Names were converted to human gene symbols, whatever the organism studied; row order is not kept.

Column: Table_4.XLSX-Neuronal_cell_type_specific-Unnamed_81
Caption: 2011; Werling et al., 2016. The genes in these gene sets are summarized in **Supplementary Table 4**  Click here for additional data file
Genes (26): NALF2, TRIM36, SST, GDI1, SYT4, CRH, THY1, LRRC7, ELFN1, ABCA5, EPHA6, AARS1, GPR153, DLGAP5, FAM110B, DCN, NCKAP5, PCDH7, MBP, CDH8, ITPR1, PRKAR2B, POC1A, ASXL1, PPARGC1A, MFAP3L

Column: Table_4.XLSX-Neuronal_cell_type_specific-Unnamed_82
Caption: 2011; Werling et al., 2016. The genes in these gene sets are summarized in **Supplementary Table 4**  Click here for additional data file
Genes (25): ATP5MG, BCL9, GPR26, CUX2, TACR1, MCTP1, CTSD, GAS2L1, CA11, DEPDC7, R3HDM1, ARHGAP28, SCN1A, RAB3C, B3GALT1, PRKCB, PAQR8, DPYSL2, SERTM1, NDST3, TRIM67, ENO2, ZBTB8A, ELMO1, DBN1

Column: Table_4.XLSX-Neuronal_cell_type_specific-Unnamed_83
Caption: 2011; Werling et al., 2016. The genes in these gene sets are summarized in **Supplementary Table 4**  Click here for additional data file
Genes (25): PGAM1, DIAPH3, GPR88, SIRPA, PPP4R4, CCDC71L, JADE2, LBH, ZWILCH, ELOVL4, PRKCB, PITPNM2, SHISA9, EXT1, KLC1, NEUROD2, ATRNL1, BRWD3, CBX6, GLRA1, ADCY2, CALN1, ATP1B1, MLIP, ARHGAP33

Column: Table_4.XLSX-Neuronal_cell_type_specific-Unnamed_84
Caption: 2011; Werling et al., 2016. The genes in these gene sets are summarized in **Supplementary Table 4**  Click here for additional data file
Genes (24): LRP5, ELL2, CCDC88A, KCNH7, SLC44A5, DIO3, EMC9, SV2A, APLP2, SERTAD4, GRIK3, TMEM59L, UNC80, SLC2A13, PYGO1, DYNLT3, B2M, KCTD8, RAPH1, SLC7A14, NKAIN2, KIF4A, MTCH1, PCDH11Y

Column: Table_4.XLSX-Neuronal_cell_type_specific-Unnamed_85
Caption: 2011; Werling et al., 2016. The genes in these gene sets are summarized in **Supplementary Table 4**  Click here for additional data file
Genes (25): IRAG2, AFDN, EME2, CCDC85B, NTNG1, KIF23, TSTD2, SYT3, CAP2, SLC6A1, DAAM1, SORBS2, RALYL, CALN1, KCNAB2, SSTR1, ENOX1, THRB, ANKRD29, ZBTB18, PLP1, AACS, KCNV1, DLGAP4, GRM2

Column: Table_4.XLSX-Neuronal_cell_type_specific-Unnamed_86
Caption: 2011; Werling et al., 2016. The genes in these gene sets are summarized in **Supplementary Table 4**  Click here for additional data file
Genes (23): LY6H, CDH9, APBA1, KIF5A, RGS4, PIK3R2, EPHA6, KCNIP4, ENTPD3, CUL7, GRIN2A, XPR1, MAP6D1, REPS2, ST8SIA4, DOC2B, LINGO2, GRM8, GPD1L, TUBG2, DAB1, ATP1A3, TACC1

Column: Table_4.XLSX-Neuronal_cell_type_specific-Unnamed_87
Caption: 2011; Werling et al., 2016. The genes in these gene sets are summarized in **Supplementary Table 4**  Click here for additional data file
Genes (24): IDS, CNIH3, RPS6KA2, ZBTB2, RIT2, HAGH, CACNA1G, ATP8A2, MGAT4A, SNAI2, GSG1L, DOCK4, SYP, EPB41L1, NAP1L2, MYBPC1, POLR3A, NAPB, LRRC3B, TOM1L2, AK5, CSGALNACT1, CNTNAP5, CDK14

Column: Table_4.XLSX-Neuronal_cell_type_specific-Unnamed_88
Caption: 2011; Werling et al., 2016. The genes in these gene sets are summarized in **Supplementary Table 4**  Click here for additional data file
Genes (23): PEBP1, AK5, SEMA3C, NIPAL3, MBNL2, DOC2A, BRMS1L, ZMAT4, EVL, GRID2, TUBB, HIVEP1, SPARCL1, KAT6B, DPF1, YEATS2, BMAL1, PRKCB, SLC17A7, HMGB3, TMEM38A, BDH1, QTMAN

Column: Table_4.XLSX-Neuronal_cell_type_specific-Unnamed_89
Caption: 2011; Werling et al., 2016. The genes in these gene sets are summarized in **Supplementary Table 4**  Click here for additional data file
Genes (22): CDH12, LPIN1, CST3, FAIM2, SGCZ, APLP1, POLR1D, NME5, LRP12, CORO1A, SLC7A14, EML2, DPYD, ARL10, HS3ST2, F2R, KCNIP3, ANKRD45, AP2A2, HBQ1, SEC14L2, SNCA

Column: Table_4.XLSX-Neuronal_cell_type_specific-Unnamed_90
Caption: 2011; Werling et al., 2016. The genes in these gene sets are summarized in **Supplementary Table 4**  Click here for additional data file
Genes (23): ZBTB4, ATP6V1A, TRHR, SCN1A, CDH6, CNTN5, KCNH1, FAM20C, FZD7, GAP43, RBMS3, HKDC1, TPPP, ZNF483, DRD5, GABRB2, CHRM2, SPOCK3, KLHL35, FAM117B, LRRC42, CNTNAP1, RASL11B

Column: Table_4.XLSX-Neuronal_cell_type_specific-Unnamed_91
Caption: 2011; Werling et al., 2016. The genes in these gene sets are summarized in **Supplementary Table 4**  Click here for additional data file
Genes (21): DSCAML1, FAM216A, MT3, HS3ST2, SCUBE1, NSF, NRG1, KBTBD3, MED13L, USP6NL, SLC32A1, ZBTB16, NIPAL2, CFL1, SGPP2, MAP1A, HTR6, IGSF11, CHRNA4, PAK3, DNAJB5

Column: Table_4.XLSX-Neuronal_cell_type_specific-Unnamed_92
Caption: 2011; Werling et al., 2016. The genes in these gene sets are summarized in **Supplementary Table 4**  Click here for additional data file
Genes (19): CNTN1, MINDY2, KDM2B, NR3C1, COBL, GNG2, DTNBP1, DBNDD2, CNTNAP1, WASF1, RRP1B, TAFA2, GABRB2, MED13L, BEX2, POLR3A, ATP1A3, MAML3, HTR1F

Column: Table_4.XLSX-Neuronal_cell_type_specific-Unnamed_93
Caption: 2011; Werling et al., 2016. The genes in these gene sets are summarized in **Supplementary Table 4**  Click here for additional data file
Genes (18): GNG7, RELN, GNG4, PNPO, DDX21, DTWD1, COPS7A, HTR2A, FGF11, SNX7, SLC39A10, TMEM130, PPIA, ATP6AP1, SLC35F2, CACNA1G, MAP2, SYNGR3

Column: Table_4.XLSX-Neuronal_cell_type_specific-Unnamed_94
Caption: 2011; Werling et al., 2016. The genes in these gene sets are summarized in **Supplementary Table 4**  Click here for additional data file
Genes (19): IGSF21, SCN3B, NEDD4L, TAPBP, SLC4A4, SUMO3, HLF, RPS6KA6, RTN4RL1, FAM117B, DUSP4, CALB1, FGF18, OCIAD1, ANKRD44, LDB2, KLF9, GALNT17, C8orf34

Column: Table_4.XLSX-Neuronal_cell_type_specific-Unnamed_95
Caption: 2011; Werling et al., 2016. The genes in these gene sets are summarized in **Supplementary Table 4**  Click here for additional data file
Genes (18): MAPK4, FLOT1, LUZP2, COA7, R3HDM2, KCNMA1, GAP43, SYT4, ZNF385B, IGSF9, RNF128, AAK1, DPF1, ARAP2, SRC, EFCAB6, NSD1, ATP6V0E2

Column: Table_4.XLSX-Neuronal_cell_type_specific-Unnamed_96
Caption: 2011; Werling et al., 2016. The genes in these gene sets are summarized in **Supplementary Table 4**  Click here for additional data file
Genes (16): MAPK10, EFR3A, COLGALT2, IL12A, RASGEF1A, PARP6, FTH1, LINGO2, FLRT3, MSRA, SYNGR1, SPRYD3, NCALD, RYR2, CHST10, SFMBT1

Column: Table_4.XLSX-Neuronal_cell_type_specific-Unnamed_97
Caption: 2011; Werling et al., 2016. The genes in these gene sets are summarized in **Supplementary Table 4**  Click here for additional data file
Genes (15): PCSK2, SPOCK1, SPTB, EID1, HEPACAM, GDAP1L1, FOXRED2, TPI1, LDHA, IL1RAPL1, AGT, ST6GAL1, SLC7A8, GRIA4, BRD1

Column: Table_4.XLSX-Neuronal_cell_type_specific-Unnamed_98
Caption: 2011; Werling et al., 2016. The genes in these gene sets are summarized in **Supplementary Table 4**  Click here for additional data file
Genes (10): SCG2, ATP2B1, ELK1, FRMD7, NTNG1, NSF, IL1RAPL2, KIRREL3, SCN1A, SLC4A4

Column: Table_4.XLSX-Neuronal_cell_type_specific-Unnamed_99
Caption: 2011; Werling et al., 2016. The genes in these gene sets are summarized in **Supplementary Table 4**  Click here for additional data file
Genes (10): ANO3, EPHA6, SNCB, STEAP2, ABI1, ERC2, FSTL5, ILDR2, PRKAR1B, FBXO2

Column: Table_4.XLSX-Neuronal_cell_type_specific-Unnamed_100
Caption: 2011; Werling et al., 2016. The genes in these gene sets are summarized in **Supplementary Table 4**  Click here for additional data file
Genes (7): EPHA3, ISLR2, YWHAZ, EPHB2, DLGAP2, ACTB, SERPINI1

Column: Table_4.XLSX-Neuronal_cell_type_specific-Unnamed_101
Caption: 2011; Werling et al., 2016. The genes in these gene sets are summarized in **Supplementary Table 4**  Click here for additional data file
Genes (7): GAD1, JOSD1, ETV1, NPTXR, PREPL, TOX, CAMKV

Column: Table_4.XLSX-Neuronal_cell_type_specific-Unnamed_102
Caption: 2011; Werling et al., 2016. The genes in these gene sets are summarized in **Supplementary Table 4**  Click here for additional data file
Genes (8): KAZALD1, CADM3, EVC2, GAD2, UNC5C, FXYD7, ATP6V1B2, ST6GALNAC5

Column: Table_4.XLSX-Neuronal_cell_type_specific-Unnamed_103
Caption: 2011; Werling et al., 2016. The genes in these gene sets are summarized in **Supplementary Table 4**  Click here for additional data file
Genes (8): CASTOR2, FAAH, CSMD3, APP, TIAM1, CDK5R1, KCNH1, UQCRH

Column: Table_4.XLSX-Neuronal_cell_type_specific-Unnamed_104
Caption: 2011; Werling et al., 2016. The genes in these gene sets are summarized in **Supplementary Table 4**  Click here for additional data file
Genes (8): APLP2, DSCAML1, SEMA3C, CPE, CACNA1E, KCNH4, GFPT2, RAMAC

Column: Table_4.XLSX-Neuronal_cell_type_specific-Unnamed_105
Caption: 2011; Werling et al., 2016. The genes in these gene sets are summarized in **Supplementary Table 4**  Click here for additional data file
Genes (8): RHBDD2, KCTD16, C1QTNF12, SLC4A10, MTUS2, KCNH5, GIPC2, MDH1

Column: Table_4.XLSX-Neuronal_cell_type_specific-Unnamed_106
Caption: 2011; Werling et al., 2016. The genes in these gene sets are summarized in **Supplementary Table 4**  Click here for additional data file
Genes (8): REEP5, PNMA2, CAMK2A, RAB6B, KCNH7, GLDN, SYT1, MIMS2

Column: Table_4.XLSX-Neuronal_cell_type_specific-Unnamed_107
Caption: 2011; Werling et al., 2016. The genes in these gene sets are summarized in **Supplementary Table 4**  Click here for additional data file
Genes (8): SERINC3, SINHCAF, GNAS, NSG2, INPP4B, KCNJ11, ZNF804A, GUCY1A2

Column: Table_4.XLSX-Neuronal_cell_type_specific-Unnamed_108
Caption: 2011; Werling et al., 2016. The genes in these gene sets are summarized in **Supplementary Table 4**  Click here for additional data file
Genes (8): RIPOR1, PCMT1, DGKB, NPTXR, KCNJ9, KLC1, GNG4, SHISA9

Column: Table_4.XLSX-Neuronal_cell_type_specific-Unnamed_109
Caption: 2011; Werling et al., 2016. The genes in these gene sets are summarized in **Supplementary Table 4**  Click here for additional data file
Genes (8): MAN1A1, GNL1, KCNK4, SCN2B, ITM2B, SLC22A17, NRG1, FAT4

Column: Table_4.XLSX-Neuronal_cell_type_specific-Unnamed_110
Caption: 2011; Werling et al., 2016. The genes in these gene sets are summarized in **Supplementary Table 4**  Click here for additional data file
Genes (8): CLSTN3, ABLIM3, PID1, GNL3L, PRKCB, KCNS1, CELF4, FBN1

Column: Table_4.XLSX-Neuronal_cell_type_specific-Unnamed_111
Caption: 2011; Werling et al., 2016. The genes in these gene sets are summarized in **Supplementary Table 4**  Click here for additional data file
Genes (8): BASP1, GOT2, FBN2, PPIA, CHSY3, NRIP3, KCNT1, NETO1

Column: Table_4.XLSX-Neuronal_cell_type_specific-Unnamed_112
Caption: 2011; Werling et al., 2016. The genes in these gene sets are summarized in **Supplementary Table 4**  Click here for additional data file
Genes (8): GPR176, CHGA, TMEM132D, FGF10, KCNT2, NEUROD1, SEMA6D, ITM2B

Column: Table_4.XLSX-Neuronal_cell_type_specific-Unnamed_113
Caption: 2011; Werling et al., 2016. The genes in these gene sets are summarized in **Supplementary Table 4**  Click here for additional data file
Genes (8): VEGFD, GPR3, CNTNAP4, GRM5, KIFC2, FRAS1, ATP5MJ, GABBR2

Column: Table_4.XLSX-Neuronal_cell_type_specific-Unnamed_114
Caption: 2011; Werling et al., 2016. The genes in these gene sets are summarized in **Supplementary Table 4**  Click here for additional data file
Genes (8): SPARCL1, KIRREL3, FKBP5, GPR12, GRIA4, REEP5, FBXW7, KLHDC8A

Column: Table_4.XLSX-Neuronal_cell_type_specific-Unnamed_115
Caption: 2011; Werling et al., 2016. The genes in these gene sets are summarized in **Supplementary Table 4**  Click here for additional data file
Genes (7): ATP6V0B, CACNA2D3, SEZ6L2, KLHL1, PACSIN1, FNDC4, GRIK1

Column: Table_4.XLSX-Neuronal_cell_type_specific-Unnamed_116
Caption: 2011; Werling et al., 2016. The genes in these gene sets are summarized in **Supplementary Table 4**  Click here for additional data file
Genes (7): PCMT1, VDAC1, GRM7, BCL11B, GRIK2, FOXO6, KLHL40

Column: Table_4.XLSX-Neuronal_cell_type_specific-Unnamed_117
Caption: 2011; Werling et al., 2016. The genes in these gene sets are summarized in **Supplementary Table 4**  Click here for additional data file
Genes (7): GAD1, CLTC, KRT12, FRAS1, PTPRN2, PHYHIP, GRIP1

Column: Table_4.XLSX-Neuronal_cell_type_specific-Unnamed_118
Caption: 2011; Werling et al., 2016. The genes in these gene sets are summarized in **Supplementary Table 4**  Click here for additional data file
Genes (7): MDH1, EPHA4, GABBR1, GABRA1, LARS2, GRPR, SEMA3A

Column: Table_4.XLSX-Neuronal_cell_type_specific-Unnamed_119
Caption: 2011; Werling et al., 2016. The genes in these gene sets are summarized in **Supplementary Table 4**  Click here for additional data file
Genes (7): PPFIA2, GABRA5, SHANK2, LPCAT4, GNAS, HDAC6, SERINC3

Column: Table_4.XLSX-Neuronal_cell_type_specific-Unnamed_120
Caption: 2011; Werling et al., 2016. The genes in these gene sets are summarized in **Supplementary Table 4**  Click here for additional data file
Genes (7): SLC8A1, LRRK2, HDAC9, BEX4, GAL3ST3, AFF3, GHITM

Column: Table_4.XLSX-Neuronal_cell_type_specific-Unnamed_121
Caption: 2011; Werling et al., 2016. The genes in these gene sets are summarized in **Supplementary Table 4**  Click here for additional data file
Genes (7): GALNT16, UQCRH, GPR22, ACTB, HEXIM2, LSM11, GRIA3

Column: Table_4.XLSX-Neuronal_cell_type_specific-Unnamed_122
Caption: 2011; Werling et al., 2016. The genes in these gene sets are summarized in **Supplementary Table 4**  Click here for additional data file
Genes (7): STMN3, PTPRR, RUNX1T1, MAPK11, SULT4A1, HMGA1, GALNT3

Column: Table_4.XLSX-Neuronal_cell_type_specific-Unnamed_123
Caption: 2011; Werling et al., 2016. The genes in these gene sets are summarized in **Supplementary Table 4**  Click here for additional data file
Genes (7): RAB6B, GRIN1, HMGB3, GAREM1, MCTP1, MAPK12, GFRA2

Column: Table_4.XLSX-Neuronal_cell_type_specific-Unnamed_124
Caption: 2011; Werling et al., 2016. The genes in these gene sets are summarized in **Supplementary Table 4**  Click here for additional data file
Genes (7): PTPRK, SPARCL1, TMEM178B, RUVBL1, HMGCLL1, PDP1, MAT2B

Column: Table_4.XLSX-Neuronal_cell_type_specific-Unnamed_125
Caption: 2011; Werling et al., 2016. The genes in these gene sets are summarized in **Supplementary Table 4**  Click here for additional data file
Genes (7): RHBDD2, SYT11, AJM1, MCTP1, HECW1, ATP2B3, HRH2

Column: Table_4.XLSX-Neuronal_cell_type_specific-Unnamed_126
Caption: 2011; Werling et al., 2016. The genes in these gene sets are summarized in **Supplementary Table 4**  Click here for additional data file
Genes (7): GNAQ, SPTBN4, RSPO2, BEX4, MEDAG, HTR2C, TUBA1A

Column: Table_4.XLSX-Neuronal_cell_type_specific-Unnamed_127
Caption: 2011; Werling et al., 2016. The genes in these gene sets are summarized in **Supplementary Table 4**  Click here for additional data file
Genes (7): ARHGDIG, GPD2, LY6H, HTR3A, ZNF804B, RASGEF1A, MEF2C

Column: Table_4.XLSX-Neuronal_cell_type_specific-Unnamed_128
Caption: 2011; Werling et al., 2016. The genes in these gene sets are summarized in **Supplementary Table 4**  Click here for additional data file
Genes (7): EGR3, KIF1A, MGAT4C, NPTXR, DAB1, HTR5A, GPR151

Column: Table_4.XLSX-Neuronal_cell_type_specific-Unnamed_129
Caption: 2011; Werling et al., 2016. The genes in these gene sets are summarized in **Supplementary Table 4**  Click here for additional data file
Genes (7): VWA5A, GRIN1, SLC39A10, IGLON5, MGST3, SLC22A17, GPR161

Column: Table_4.XLSX-Neuronal_cell_type_specific-Unnamed_130
Caption: 2011; Werling et al., 2016. The genes in these gene sets are summarized in **Supplementary Table 4**  Click here for additional data file
Genes (7): IGSF10, CX3CL1, CAMK2B, SULT4A1, MYH3, SYT11, GPR25

Column: Table_4.XLSX-Neuronal_cell_type_specific-Unnamed_131
Caption: 2011; Werling et al., 2016. The genes in these gene sets are summarized in **Supplementary Table 4**  Click here for additional data file
Genes (7): PTPRN, CRMP1, IGSF3, CAMK2B, GPR39, MYL4, RIMS1

Column: Table_4.XLSX-Neuronal_cell_type_specific-Unnamed_132
Caption: 2011; Werling et al., 2016. The genes in these gene sets are summarized in **Supplementary Table 4**  Click here for additional data file
Genes (7): ACTG1, MYRIP, GPR45, SCN1A, MRTFB, IMPACT, SV2B

Column: Table_4.XLSX-Neuronal_cell_type_specific-Unnamed_133
Caption: 2011; Werling et al., 2016. The genes in these gene sets are summarized in **Supplementary Table 4**  Click here for additional data file
Genes (7): DIRAS2, ISOC1, KCNB2, ARL6IP5, GPR63, NECAB3, FBXO7

Column: Table_4.XLSX-Neuronal_cell_type_specific-Unnamed_134
Caption: 2011; Werling et al., 2016. The genes in these gene sets are summarized in **Supplementary Table 4**  Click here for additional data file
Genes (7): TAMALIN, SUB1, PCDH7, NEGR1, HPCAL4, SV2B, ITGA3

Column: Table_4.XLSX-Neuronal_cell_type_specific-Unnamed_135
Caption: 2011; Werling et al., 2016. The genes in these gene sets are summarized in **Supplementary Table 4**  Click here for additional data file
Genes (7): CBLN4, YWHAZ, KIF3A, GPC6, KCNA3, NEU2, GREM1

Column: Table_4.XLSX-Neuronal_cell_type_specific-Unnamed_136
Caption: 2011; Werling et al., 2016. The genes in these gene sets are summarized in **Supplementary Table 4**  Click here for additional data file
Genes (7): GRID1, BSG, FLRT2, NKIRAS1, ATP5MJ, FABP3, KCNC1

Column: Table_4.XLSX-Neuronal_cell_type_specific-Unnamed_137
Caption: 2011; Werling et al., 2016. The genes in these gene sets are summarized in **Supplementary Table 4**  Click here for additional data file
Genes (7): CAMK2N1, ATP5F1B, GRIA1, GRIN2A, NKX3-1, KCND3, PFKP

Column: Table_4.XLSX-Neuronal_cell_type_specific-Unnamed_138
Caption: 2011; Werling et al., 2016. The genes in these gene sets are summarized in **Supplementary Table 4**  Click here for additional data file
Genes (6): GRINA, BASP1, TBR1, KCNH2, NME1, DYNC1H1

Column: Table_4.XLSX-Neuronal_cell_type_specific-Unnamed_139
Caption: 2011; Werling et al., 2016. The genes in these gene sets are summarized in **Supplementary Table 4**  Click here for additional data file
Genes (6): EPHA3, KCNIP1, TSC22D1, NMNAT3, PRKAR1B, GSE1

Column: Table_4.XLSX-Neuronal_cell_type_specific-Unnamed_140
Caption: 2011; Werling et al., 2016. The genes in these gene sets are summarized in **Supplementary Table 4**  Click here for additional data file
Genes (6): KCNMB2, KALRN, APLP1, HLA-DMA, NPNT, TUBA4A

Column: Table_4.XLSX-Neuronal_cell_type_specific-Unnamed_141
Caption: 2011; Werling et al., 2016. The genes in these gene sets are summarized in **Supplementary Table 4**  Click here for additional data file
Genes (6): HAS3, KCTD6, APLP2, NTN5, TUBB, NRXN3

Column: Table_4.XLSX-Neuronal_cell_type_specific-Unnamed_142
Caption: 2011; Werling et al., 2016. The genes in these gene sets are summarized in **Supplementary Table 4**  Click here for additional data file
Genes (6): DYNC1I1, BRK1, ATP6V0A1, KCTD8, HECTD2, NTSR1

Column: Table_4.XLSX-Neuronal_cell_type_specific-Unnamed_143
Caption: 2011; Werling et al., 2016. The genes in these gene sets are summarized in **Supplementary Table 4**  Click here for additional data file
Genes (6): GPR6, NUMB, HINT1, KLHDC2, HS6ST3, MTCH1

Column: Table_4.XLSX-Neuronal_cell_type_specific-Unnamed_144
Caption: 2011; Werling et al., 2016. The genes in these gene sets are summarized in **Supplementary Table 4**  Click here for additional data file
Genes (6): ATP6AP1, NXPH3, HINT1, KLHL29, HTR4, SYP

Column: Table_4.XLSX-Neuronal_cell_type_specific-Unnamed_145
Caption: 2011; Werling et al., 2016. The genes in these gene sets are summarized in **Supplementary Table 4**  Click here for additional data file
Genes (6): HUNK, SNX3, PJA2, RASL10A, KLHL32, OCM2

Column: Table_4.XLSX-Neuronal_cell_type_specific-Unnamed_146
Caption: 2011; Werling et al., 2016. The genes in these gene sets are summarized in **Supplementary Table 4**  Click here for additional data file
Genes (6): IDO2, OPN3, MEF2C, ATP2A2, KRT73, NTF3

Column: Table_4.XLSX-Neuronal_cell_type_specific-Unnamed_147
Caption: 2011; Werling et al., 2016. The genes in these gene sets are summarized in **Supplementary Table 4**  Click here for additional data file
Genes (6): KIAA1549L, IFNGR2, OLFM3, LANCL3, KIF1A, OPRK1

Column: Table_4.XLSX-Neuronal_cell_type_specific-Unnamed_148
Caption: 2011; Werling et al., 2016. The genes in these gene sets are summarized in **Supplementary Table 4**  Click here for additional data file
Genes (6): OSBP2, LDOC1, INSL5, PAK6, SYN1, LY6E

Column: Table_4.XLSX-Neuronal_cell_type_specific-Unnamed_149
Caption: 2011; Werling et al., 2016. The genes in these gene sets are summarized in **Supplementary Table 4**  Click here for additional data file
Genes (6): PLPPR4, LHFPL5, CAMK2B, OSBPL1A, IRAK1BP1, HECW1

Column: Table_4.XLSX-Neuronal_cell_type_specific-Unnamed_150
Caption: 2011; Werling et al., 2016. The genes in these gene sets are summarized in **Supplementary Table 4**  Click here for additional data file
Genes (6): OTUD3, LIG1, ADD2, SKP1, ITGBL1, GABRB2

Column: Table_4.XLSX-Neuronal_cell_type_specific-Unnamed_151
Caption: 2011; Werling et al., 2016. The genes in these gene sets are summarized in **Supplementary Table 4**  Click here for additional data file
Genes (6): TAGLN3, LIMK1, JPH1, PPP3CB, PRMT8, OVOL2

Column: Table_4.XLSX-Neuronal_cell_type_specific-Unnamed_152
Caption: 2011; Werling et al., 2016. The genes in these gene sets are summarized in **Supplementary Table 4**  Click here for additional data file
Genes (6): ADCY1, NRN1, TMEM130, JPH4, PACS1, LRP12

Column: Table_4.XLSX-Neuronal_cell_type_specific-Unnamed_153
Caption: 2011; Werling et al., 2016. The genes in these gene sets are summarized in **Supplementary Table 4**  Click here for additional data file
Genes (6): KBTBD11, LYPD6, ATP5F1B, PAK1, HSPA8, LMO3

Column: Table_4.XLSX-Neuronal_cell_type_specific-Unnamed_154
Caption: 2011; Werling et al., 2016. The genes in these gene sets are summarized in **Supplementary Table 4**  Click here for additional data file
Genes (6): LYSMD4, KCNA4, SLC6A17, PAK5, TSPYL1, BSN

Column: Table_4.XLSX-Neuronal_cell_type_specific-Unnamed_155
Caption: 2011; Werling et al., 2016. The genes in these gene sets are summarized in **Supplementary Table 4**  Click here for additional data file
Genes (6): SCN2A, MAGED2, SYT16, SEC62, PCDH7, KCNB2

Column: Table_4.XLSX-Neuronal_cell_type_specific-Unnamed_156
Caption: 2011; Werling et al., 2016. The genes in these gene sets are summarized in **Supplementary Table 4**  Click here for additional data file
Genes (6): KCNG2, MAGEE1, UNC5D, CRMP1, PCP4, LYNX1

Column: Table_4.XLSX-Neuronal_cell_type_specific-Unnamed_157
Caption: 2011; Werling et al., 2016. The genes in these gene sets are summarized in **Supplementary Table 4**  Click here for additional data file
Genes (6): KCNQ3, SLC12A5, ITPKA, MAGI1, PCSK5, CAMK2N1

Column: Table_4.XLSX-Neuronal_cell_type_specific-Unnamed_158
Caption: 2011; Werling et al., 2016. The genes in these gene sets are summarized in **Supplementary Table 4**  Click here for additional data file
Genes (6): KLF16, PDE1B, CDC42, B4GAT1, MAP3K9, CYFIP2

Column: Table_4.XLSX-Neuronal_cell_type_specific-Unnamed_159
Caption: 2011; Werling et al., 2016. The genes in these gene sets are summarized in **Supplementary Table 4**  Click here for additional data file
Genes (6): PDE8B, MAP7D2, SPOCK1, C1QTNF4, KLHL22, USP11

Column: Table_4.XLSX-Neuronal_cell_type_specific-Unnamed_160
Caption: 2011; Werling et al., 2016. The genes in these gene sets are summarized in **Supplementary Table 4**  Click here for additional data file
Genes (6): MAPK8, RASGRF1, SNCB, PDZRN3, KLHL3, RAC1

Column: Table_4.XLSX-Neuronal_cell_type_specific-Unnamed_161
Caption: 2011; Werling et al., 2016. The genes in these gene sets are summarized in **Supplementary Table 4**  Click here for additional data file
Genes (6): KLK7, PFKP, SCAMP5, DIRAS2, OCIAD1, MAPK9

Column: Table_4.XLSX-Neuronal_cell_type_specific-Unnamed_162
Caption: 2011; Werling et al., 2016. The genes in these gene sets are summarized in **Supplementary Table 4**  Click here for additional data file
Genes (5): PI4KA, CHGA, KCNS2, SYNGR1, KRT2

Column: Table_4.XLSX-Neuronal_cell_type_specific-Unnamed_163
Caption: 2011; Werling et al., 2016. The genes in these gene sets are summarized in **Supplementary Table 4**  Click here for additional data file
Genes (6): PIP5K1C, PGRMC1, ATP9A, KRT79, GABRB3, MCF2

Column: Table_4.XLSX-Neuronal_cell_type_specific-Unnamed_164
Caption: 2011; Werling et al., 2016. The genes in these gene sets are summarized in **Supplementary Table 4**  Click here for additional data file
Genes (6): MGAT5B, LMO7, GNG3, MEF2C, KSR1, PLK5

Column: Table_4.XLSX-Neuronal_cell_type_specific-Unnamed_165
Caption: 2011; Werling et al., 2016. The genes in these gene sets are summarized in **Supplementary Table 4**  Click here for additional data file
Genes (6): SKP1, MICU3, PNMA1, LIN7B, ANXA6, LCT

Column: Table_4.XLSX-Neuronal_cell_type_specific-Unnamed_166
Caption: 2011; Werling et al., 2016. The genes in these gene sets are summarized in **Supplementary Table 4**  Click here for additional data file
Genes (6): LENEP, MID2, CPNE4, TAGLN3, CDK5R1, POU6F2

Column: Table_4.XLSX-Neuronal_cell_type_specific-Unnamed_167
Caption: 2011; Werling et al., 2016. The genes in these gene sets are summarized in **Supplementary Table 4**  Click here for additional data file
Genes (6): STMN3, BBLN, PPARG, LMO1, ENC1, MME

Column: Table_4.XLSX-Neuronal_cell_type_specific-Unnamed_168
Caption: 2011; Werling et al., 2016. The genes in these gene sets are summarized in **Supplementary Table 4**  Click here for additional data file
Genes (6): PPM1L, MRAP2, PRKCG, COX4I1, GRIN1, LMO7

Column: Table_4.XLSX-Neuronal_cell_type_specific-Unnamed_169
Caption: 2011; Werling et al., 2016. The genes in these gene sets are summarized in **Supplementary Table 4**  Click here for additional data file
Genes (6): LRFN2, PRDM8, CHGB, CCDC85B, PWWP3B, LGI2

Column: Table_4.XLSX-Neuronal_cell_type_specific-Unnamed_170
Caption: 2011; Werling et al., 2016. The genes in these gene sets are summarized in **Supplementary Table 4**  Click here for additional data file
Genes (6): SULT4A1, LRRC73, PRKACB, ATP6V1A, MYH13, SLC8A2

Column: Table_4.XLSX-Neuronal_cell_type_specific-Unnamed_171
Caption: 2011; Werling et al., 2016. The genes in these gene sets are summarized in **Supplementary Table 4**  Click here for additional data file
Genes (6): PRKG2, MAPK1, LRRC7, SOD1, MYO16, KCNAB1

Column: Table_4.XLSX-Neuronal_cell_type_specific-Unnamed_172
Caption: 2011; Werling et al., 2016. The genes in these gene sets are summarized in **Supplementary Table 4**  Click here for additional data file
Genes (6): ST8SIA4, ATP2B2, PTPRN, PRRT2, MYO3B, LRRN2

Column: Table_4.XLSX-Neuronal_cell_type_specific-Unnamed_173
Caption: 2011; Werling et al., 2016. The genes in these gene sets are summarized in **Supplementary Table 4**  Click here for additional data file
Genes (6): BNIP3, LRRN4, MYPOP, PRRT3, MPPED1, GHITM

Column: Table_4.XLSX-Neuronal_cell_type_specific-Unnamed_174
Caption: 2011; Werling et al., 2016. The genes in these gene sets are summarized in **Supplementary Table 4**  Click here for additional data file
Genes (6): SNX3, SCN3B, LYPD1, NALCN, PSMB10, ARF1

Column: Table_4.XLSX-Neuronal_cell_type_specific-Unnamed_175
Caption: 2011; Werling et al., 2016. The genes in these gene sets are summarized in **Supplementary Table 4**  Click here for additional data file
Genes (6): PRKAR1A, MAGEB16, GUK1, FGF9, PTPRK, NAP1L3

Column: Table_4.XLSX-Neuronal_cell_type_specific-Unnamed_176
Caption: 2011; Werling et al., 2016. The genes in these gene sets are summarized in **Supplementary Table 4**  Click here for additional data file
Genes (6): R3HDM2, MAGEE2, PDP1, MLLT11, NAP1L5, SNCA

Column: Table_4.XLSX-Neuronal_cell_type_specific-Unnamed_177
Caption: 2011; Werling et al., 2016. The genes in these gene sets are summarized in **Supplementary Table 4**  Click here for additional data file
Genes (6): RANGAP1, MAP4, KCNAB2, NEB, SLC2A14, SYN1

Column: Table_4.XLSX-Neuronal_cell_type_specific-Unnamed_178
Caption: 2011; Werling et al., 2016. The genes in these gene sets are summarized in **Supplementary Table 4**  Click here for additional data file
Genes (5): RAP1GAP2, RELN, ATP6V0D1, NECAB1, CAMKV
